Paper: PMC9413753
Gene lists read by software from the paper's tables and supplementary files (Rummagene). Names were converted to human gene symbols, whatever the organism studied; row order is not kept.

Column: pharmaceutics-14-01592.nxml--Code
Caption: values were poor compared to the gel formulated in smart mucoadhesive buccal gel composites (**Table 2**)  Spreadibility and matrix erosion of gels scaffoldsF1F2F3F4F5F6F7F8F9F10F11F12
Genes (10): F3, F12, F2, F5, F7, F9, ATP5PF, F11, F8, F10
